Source: Rummagene, which extracts columns of genes from supplementary tables. Genes are given as human symbols even where the study used another organism, and not in the table's order.

Genes (30): ALDOA, CCND1, CCND2, CDKN1B, DDX6, FOXK1, GATA6, HMGA2, IGF1R, IGF2BP1, KMT2D, MBNL1, NFAT5, NFIB, NFIC, NOTCH2, NSD1, NUDT3, PTEN, RREB1, SBNO1, SETD5, SLC7A5, SON, TP53INP1, TSC22D2, VEGFA, WASF2, WNK1, ZFHX3
Column: pone.0294399.s005.DOCX-0-S4_Table_Target_gene_-_miRNA_regulatory_networks
Caption: by 270 miRNAs (ex, hsa-mir-16-5p), and ALDOA was targeted by 267 miRNAs (ex, hsa-mir-24-3p) (**S4 Table**)  Target gene—miRNA regulatory networks.(DOCX)  Click here for additional data file

Paper: PMC10721103
